Paper: PMC9273867
Gene lists read by software from the paper's tables and supplementary files (Rummagene). Names were converted to human gene symbols, whatever the organism studied; row order is not kept.

Column: fimmu-13-919193.nxml--Antibody
Caption: Germany for 5 min before application of the primary antibodies (details are shown in **Table 2**)  Details of primary antibodies used in this studyE-SelectinL-SelectinP-SelectinsLeAsLeXLeXLeYEpCAMFUT1FUT3FUT4ST3GAL3ST3GAL4ST3GAL6NEU1
Genes (7): FUT3, ST3GAL4, ST3GAL3, NEU1, ST3GAL6, FUT1, FUT4
